Source: Rummagene, which extracts columns of genes from supplementary tables. Genes are given as human symbols even where the study used another organism, and not in the table's order.

Genes (39): BRD2 CBFA2T2 CD59 CDYL DIABLO ERVFRD-1 FAM135A FRRS1 GDF1 GPR63 GPR75 GPRASP3 HMGB1 IGF2 KCNN2 LEPR MKKS NME9 NUDT2 PKIA PRR4 PRR7 PTAFR RBMXL1 SERPINA1 SLCO1A2 SNRPN SPDYE2 SPDYE2B TUBA8 UTP14C ZBED1 ZNF117 ZNF239 ZNF260 ZNF445 ZNF83 ZNF836 ZNF841
Column: pone.0091535.pdf-0-Gene_Symbol; pone.0091535.s001.xlsx-Sheet1-Unnamed_1
Caption: box containing 3; GI: 188528701 read-through product [37] (Table 3, a detailed description in **Table S1**)  Novel polycistronic transcript candidates followed 5' UTR analysis. (XLSX)  Click here for additional data file

Genes (5): FRRS1 HMGB1 NME9 UTP14C ZNF841
Column: pone.0091535.s002.pdf-5-Unnamed_3
Caption: the known bicistronic (Table 4) and polycistronic predicted genes (Table 5; detailed information in **Tables S2A and S2B**)  Table S2A - Known human bicistronic genes in published GINI experiments. Table S2B - Predicted polycistronic genes in published GINI experiments.(PDF)  Click here for additional data file

Paper: PMC3951408
